Paper: PMC8283020
Gene lists read by software from the paper's tables and supplementary files (Rummagene). Names were converted to human gene symbols, whatever the organism studied; row order is not kept.

Column: Table_2.XLSX-TableS2-Table_S2_Information_on_antibodies_used_in_this_study
Caption: from TCGA-LIHC dataset and 203 patients from ICGC-LIRI-JP database were enrolled for subsequent analysis. **Supplementary Table 1**  Click here for additional data file
Genes (21): EIF3A, YTHDF2, HNRNPA2B1, FTO, YTHDF1, RBM15, RBMX, YTHDC1, METTL3, ALKBH5, HNRNPC, METTL14, IGF2BP3, WTAP, YTHDC2, METTL16, VIRMA, IGF2BP1, YTHDF3, RBM15B, IGF2BP2

Column: Table_2.XLSX-TableS3-Unnamed_2
Caption: from TCGA-LIHC dataset and 203 patients from ICGC-LIRI-JP database were enrolled for subsequent analysis. **Supplementary Table 1**  Click here for additional data file
Genes (514): TBCC, CD101, DHRS2, GZMB, UBE2L3, DNAJB1, CD163, PRX, MPO, C1R, RAI14, FLT3LG, HBEGF, CD84, TAL1, MAGEH1, CCL17, FCAR, SIGLEC6, SPARCL1, GNA11, LDB3, ANK1, THADA, IL5RA, CDC25C, ZFP36L2, KIR3DS1, CAT, STK39, ZNF747, EVI5, SLC25A37, SLC7A6, THBS4, ZNF764, CPPED1, IGFBP5, RGS5, FLI1, AKT3, SCN3A, FZD2, IL12RB2, ICOS, DUSP4, KIR3DL3, EMP1, KMT2A, CDC5L, MMP12, COCH, CD19, ATP9A, MSR1, VEGFC, CH25H, GNG7, SPIB, QRSL1, CD70, RORA, BACH2, MB, VWA5A, PCOLCE2, MAP3K1, REPS1, AQP3, SLC6A8, CD2, TAGLN, LAMA4, KCNK5, FABP4, TTC38, CXCR1, MGAM, CEACAM5, SNRPD1, COLEC12, MEF2C, BATF, SLC7A10, AGR2, XCL1, CCR3, ZNF22, PREP, GATA3, LIME1, SGCB, SYT17, SLC24A3, NUDT9, IL21R, LRRN3, PLA2G6, CDK16, DOK5, CTLA4, CXCR6, TRIM29, PVALB, DCN, CR2, TSC22D3, PHC3, ABT1, IL22, NEFL, SYNGR3, B3GAT1, LTK, FBLN1, NCOR2, THBS1, DPP4, SLC1A5, PNOC, MS4A6A, S100A2, CD3E, OAS3, EBI3, ITGB4, MYO7A, FAM111A, KLRB1, SKAP1, S1PR5, ALDH1B1, KRT20, HES1, MYO6, CCL4, PPM1H, BIRC5, FCGR3B, ITM2A, HNRNPH1, MYO15B, GADD45A, TRAT1, KIR2DS5, LILRB2, FZR1, ELAPOR1, CAV1, ASPSCR1, CD38, INHBB, SEC24C, TIPARP, MADD, CALB2, HSD11B1, NFATC3, KLRF1, PPFIBP2, PTGDS, SCARB2, LCK, MYH11, DUSP5, MAOB, FXYD3, CREBZF, CASP8, ANOS1, SLC25A12, CCR2, GATA2, MLPH, NFIB, CLEC5A, HEPH, NR0B1, TNFRSF17, CRISPLD2, TECPR2, SMAD2, CDC14A, CXCL13, SF1, TACSTD2, DNASE2B, MFAP2, TINAGL1, KLK6, CLC, MCM3AP, NES, COL3A1, KIR2DS4, FEZ1, FKBP4, TMEM259, CD3G, H4C11, GNG12, PHF10, BTG3, PDLIM4, SCG5, TPM1, GSTA4, TEAD4, CEACAM3, FCRL2, GNLY, CHGB, F13A1, FRYL, TRMO, TCL1A, CDH17, SMPD3, ALPL, APBA2, APOE, MRC2, GLB1L2, PDPN, MS4A1, TOX, SRSF10, CCND1, THUMPD1, ATF2, ADARB1, SCG2, NMT2, MGP, TRPV6, CXCR5, GLDC, LDLRAD4, DCSTAMP, BLK, RPP25, ANP32B, NFATC4, DYSF, CEP68, CD8A, PRF1, CALD1, PRG2, LTA, PLPP3, PF4, EZR, LRBA, NCALD, FN1, KIR3DL1, RCOR3, ABHD2, VAMP2, ICA1, LMAN2L, ZNF91, MPPED1, CYBB, TCTN2, KIR2DS2, NPR1, GUCA1A, MEFV, KRT13, ZBTB16, POMT1, PASK, CD72, SYNJ1, CSF2, KCNJ15, HAUS3, PPP1R2, COL8A2, CHI3L2, SH2D1A, SLC15A2, CHIT1, TIMM8A, GSTT1, TBC1D5, FOXJ1, H1-2, HDC, IFNG, PCM1, DGKI, KIR2DL3, SIGIRR, WASL, PTGS1, GDPD5, DDX50, FUT5, SIAH1, IDO1, HPGDS, CTSW, TNFRSF10C, SULT1C2, ZNF609, G0S2, IGFBP7, SLC16A7, MS4A4A, CDH5, CXCL5, CCR9, ST8SIA1, MICAL2, LPCAT4, MUC3B, BCL11B, TSHR, RRP12, SLC22A4, CD28, CD209, SPDYE2, KAT6A, BAMBI, TBXA2R, GZMM, TBCD, DHFR, APOD, FDX1, CD1C, TPSAB1, FOXP3, CTNS, STX16, ATM, VSNL1, BMP4, SLC7A8, LRFN4, BST1, CD160, TRAPPC9, SGMS1, KIT, FGF3, JAG2, CD1A, S100A3, GPC4, CCL1, OSBPL10, MYLK, CYLD, BORA, ADH1B, KLF12, AHI1, DEFA5, LAMP3, LGALS4, ASF1A, KRT5, S100A12, MARCO, CTSG, PDCD1, CD1E, PMEPA1, CD6, BCL2, BMP7, ACACB, KLRD1, NCR1, PSMD4, EGFL6, HEY1, TSPAN8, DOCK9, RPA1, GTF3C1, USP9Y, DUSP2, IFT38, CPA3, KCNH2, TGIF1, MAPRE3, ACTG2, BCL11A, PRR5, HPSE, LRP8, PTGDR2, CXCR2, SIRPG, HLA-DOB, RBM3, TKTL1, YME1L1, APBB2, PRKCQ, SLC39A14, F12, CLEC10A, CYSLTR2, GNAS, PTPN13, RBP1, CCL13, CMA1, ABCG2, EEF1A2, MICAL3, KBTBD11, RRAD, GM2A, HRH4, SLC18A2, TMC6, CEACAM8, IL17RA, HELLS, CDK5R1, PMCH, CENPF, CAMLG, IL26, NKG7, GOLGA8A, HPGD, ELANE, MS4A2, CTSK, PPP2R5C, BCAT1, APOL3, PCNX1, MRTFB, PPARG, IL3RA, MAF, CDC7, ZNF205, SRSF7, VASH1, BLNK, LAIR2, ME1, CD1B, CDKN2AIP, ADCY1, KLF9, FYB1, ADGRE1, CSF1R, CD93, PDXK, NTSR1, RUNX3, NAP1L4, FPR2, PTGIS, STRA6, SLC27A5, NUP107, LEPROTL1, SLC30A5, ABCB4, LIMA1, FGF18, TRAF3IP3, DDX17, IL17A, CSF3R, WDHD1, ATG7, SMAD1, TPSB2, PHEX, GALC, GZMH, TXK, ZBTB32, BST2, RAP1GAP, CD3D, CCL22, NEIL3, SIGLEC5, CD96, ADCYAP1, ZNF528, GZMA, ABCC4, BLVRB, SIK1, RNASE2, RORC, CYP4F3, CHI3L1, MME, TLE5, KANK2, SH3TC1, FPR1, CCL7, HS3ST2, RHOD

Column: Table_2.XLSX-TableS4-Unnamed_1
Caption: from TCGA-LIHC dataset and 203 patients from ICGC-LIRI-JP database were enrolled for subsequent analysis. **Supplementary Table 1**  Click here for additional data file
Genes (493): SOX18, ORC5, UBE2N, PNKP, TGFB3, ANAPC2, APEX2, POLE4, GDF5, YWHAE, DUT, JUN, UBE2V2, CSNK1A1L, CAMK2A, NOG, ORC2, CTBP2, EP300, SETMAR, DKK4, CHRD, NFAT5, PRF1, MSH5, TP53, APC2, BMP2, GDF7, NHEJ1, BRCA1, PRICKLE1, BMPR1B, TDP1, ERCC4, CDC6, CSNK2A2, OGG1, ACVR1, XPC, DKK2, MCM2, CDKN2D, MSH4, LEFTY2, MAPK1, CHD8, VANGL1, BMP8B, RNASEH2A, SP1, ATR, CDK1, TGFBR1, WNT16, TGFB1, ERCC3, TWIST1, FANCB, CTBP1, BMP5, FANCE, RFC2, RAD18, ZEB1, E2F1, PRKCA, UBE2B, PARP3, APC, BMPR2, PRKACA, CDKN1A, SMURF2, ZFYVE16, UNG, FZD6, CUL1, AMH, SFRP4, RFC4, CACYBP, RAC3, MAPK8, RNF8, CCNB3, NODAL, ERCC2, CCND2, XAB2, RNASEH1, FST, AXL, FZD7, CTNNB1, XRCC5, INHBC, AXIN1, HDAC2, TREX1, PMS1, DNA2, STAG1, CDH5, TWIST2, CER1, MCM4, PPP2R5A, IFNG, SOX9, TGFBR2, RFC3, SMC1A, CTNNBIP1, CDC25C, FEN1, CDC14A, CLK2, ENDOV, CDC20, VANGL2, BUB1, ORC4, PLCB4, NKD1, COMP, LRP5, PRKX, PLCB2, RUVBL1, ROR2, PPP2R5D, WEE2, CETN2, WNT7A, CHEK2, CCND3, HDAC1, SMAD1, RNF4, YWHAH, INHBE, ANAPC11, PKMYT1, RNF168, WNT7B, CDKN2B, CDKN1C, CSNK2B, HUS1, PPP2R5C, FRAT1, WNT3, MAPK10, MGMT, ORC1, POLH, MAD2L2, ZEB2, CUL4A, FZD4, PRKACB, ANAPC7, DVL1, UBE2A, ANAPC10, CDC25A, LTBP1, WNT10A, ANAPC5, INHBB, RAD51C, GTF2H1, FZD9, POLL, NFATC2, LOXL2, CDC7, CDKN2C, FANCL, TBL1X, POLE, GTF2H3, H2AX, FZD1, SMC3, CXCL9, ACVR2B, E2F2, CHP2, RAD21, GADD45G, RECQL4, YWHAZ, CDKN2A, BMP8A, UVSSA, LEF1, CDC27, BRCA2, RNASEH2C, CREBBP, BTRC, SMAD3, ANAPC4, SFRP1, PCNA, RAC2, WNT9B, PRIM2, CDC16, RBX1, GDF6, POLA2, CDK7, RNASEH2B, GATA6, BLM, NEIL1, LIG1, POLM, POLA1, PPP3CB, PPP3CA, PTTG2, SMC1B, MCM6, TOPBP1, CCNB1, CCNH, MAD1L1, CLDN4, RB1, PPP3R1, BMPR1A, PPP2R5B, VIM, POLD3, ERCC5, CDKN1B, CUL4B, PPP2CA, CCNA2, POLB, SMAD6, MLH1, FANCF, HLTF, LEFTY1, ANAPC1, POLD4, NKD2, GZMA, CHEK1, RAD1, ORC3, SMAD9, XPA, FZD3, RPA3, APEX1, ZBTB17, CXXC4, FZD2, CAMK2D, TFDP1, XRCC4, ZFYVE9, CDK4, TAGLN, ROCK1, CSNK2A1, SFN, SMURF1, ESPL1, FZD8, SMAD7, MSH2, CDK2, DAAM2, DCN, LIG4, RBL1, GTF2H4, MCM5, MSH3, GTF2H5, BMP4, SFRP2, LRP6, FZD10, FANCD2, ACVRL1, SMAD4, CDC45, DKK1, CSNK1E, LIG3, GADD45B, RAD17, SHPRH, SSBP1, THBS2, SFRP5, APLF, WNT3A, WIF1, SMUG1, MDC1, AMHR2, PSEN1, MPG, DAAM1, E2F4, WNT2, WNT11, POLE2, NLK, NFATC1, PARP2, SOX17, WRN, ID2, XRCC6, CXCL10, PPP2CB, NEIL3, ATRIP, CLDN3, RIF1, ABL1, PTTG1, WNT9A, BMP6, ROCK2, ERCC1, TBX21, SKP2, YWHAQ, FAP, FANCC, DVL3, INHBA, E2F3, FRAT2, FZD5, WNT1, POLD2, PPP2R5E, ACVR2A, RRM2B, MMS19, NFATC3, NUDT1, DVL2, TEK, PARP1, GSK3B, PRIM1, PLCB3, ERCC8, WNT5B, TBL1XR1, ORC6, WNT4, WNT2B, DDB1, RHOA, MDM2, WNT10B, PER1, FANCA, MAP3K7, ID3, ANAPC13, CDC23, RPS6KB1, RFC1, STAG2, MCM3, FOSL1, AXIN2, YWHAG, ERCC6, BUB3, RBL2, PITX2, WEE1, CAMK2G, MAPK9, CDC25B, RAC1, ID1, XRCC1, CSNK1A1, NEIL2, MNAT1, RPS6KB2, FBXW11, PPP3CC, NTHL1, SKP1, E2F5, TTK, TFDP2, BUB1B, PPARD, FAN1, PLCB1, CHAF1A, CLDN7, TNF, RPA1, ACVR1C, SMAD2, PMS2, PRKCB, MSH6, SMAD5, SIAH1, POLE3, CCNA1, MCM7, DDB2, PPP2R1A, MYC, TGFB2, CAMK2B, CDK6, GTF2H2, CHP1, TCF7L2, CCNB2, PORCN, RFC5, PPP2R1B, RPA2, CCNE2, MAD2L1, CDC14B, PRKDC, DCLRE1C, WNT5A, POLQ, RECQL5, PLK1, POLD1, ALKBH2, TDP2, GZMB, FOXF1, PRICKLE2, MAPK3, MUTYH, PRKACG, GADD45A, CDH1, BMP7, FANCM, PALB2, CDC26, ID4, BRIP1, TCF7L1, SENP2, RPA4, RAD23A, WNT6, RAD9A, PPP3R2, YWHAB, WNT8B, THBS4, TBL1Y, THBS3, MLH3, NFATC4, DBF4, TCF7, FZR1, THBS1, PRKCG, MMP7, FANCG, ATM, WNT8A, CCND1, CCNE1, ALKBH3, RAD23B, MBD4, CD8A, POLG

Column: Table_2.XLSX-TableS5-Table-S5_Spearman_correlation_analysis_of_the_21_m6A_modification_regulators
Caption: from TCGA-LIHC dataset and 203 patients from ICGC-LIRI-JP database were enrolled for subsequent analysis. **Supplementary Table 1**  Click here for additional data file
Genes (22): RBM15B, YTHDC1, RBM15, VIRMA, ZC3H13, EIF3A, IGF2BP3, HNRNPC, FTO, METTL3, YTHDF1, METTL16, RBMX, METTL14, IGF2BP1, YTHDF3, IGF2BP2, ALKBH5, WTAP, YTHDC2, YTHDF2, HNRNPA2B1

Column: Table_2.XLSX-TableS10-Table-S10_The_post-hoc_comparisons_of_ANOVAs_Kruskal-Wallis_and_log_rank_test_in_TCGA_and_ICGC_cohort; Table_2.XLSX-TableS10-Unnamed_5; Table_2.XLSX-TableS10-Unnamed_10
Caption: from TCGA-LIHC dataset and 203 patients from ICGC-LIRI-JP database were enrolled for subsequent analysis. **Supplementary Table 1**  Click here for additional data file
Genes (47): PDCD1LG2, WNT3A, IFNG, YTHDF3, TIGIT, COL4A1, CXCL9, TGFB2, GZMA, VIRMA, WNT7A, IGF2BP3, YTHDC1, YTHDC2, CD274, FTO, CTNNB1, WTAP, TGFBR2, METTL3, METTL16, IGF2BP2, METTL14, DCX, HNRNPC, GZMB, IDO1, YTHDF1, ACTA2, EIF3A, YTHDF2, CD8A, HAVCR2, LAG3, WNT1, ZC3H13, CD86, RBM15, ALKBH5, RBM15B, ZBP1, IGF2BP1, CXCL10, CTLA4, CD80, PDGFRA, HNRNPA2B1

Column: Table_2.XLSX-TableS11-Table-S11_182_differential_genes_with_prognostic_utility_of_m6A_clusters_in_TCGA_cohort
Caption: from TCGA-LIHC dataset and 203 patients from ICGC-LIRI-JP database were enrolled for subsequent analysis. **Supplementary Table 1**  Click here for additional data file
Genes (179): ANKIB1, CD164, VTA1, CKAP2, ZNF292, FAM135A, FANCM, FIG4, NR2C1, TRRAP, VHL, ZBTB1, CEP135, USP48, SLC71A2, SPTLC1, ADAM17, SUPT20H, ZBTB11, TMTC3, EXOC1, CDC14A, SAXO6, ABL1, NDOR1, PHF12, TGFBR1, MSANTD2, SF3B1, ZNF789, BORA, XPO4, PLBD2, NCAPD3, GPSM2, ZDHHC20, ZMYM1, GTF3C3, PROSER1, OTUD3, PNN, PGS1, SMC5, NUP58, NAA40, ZMYM6, SRSF4, PPP2R2A, GPR35, TMX3, PPP1R8, A1BG, AP1S3, DNAJC8, HNRNPH1, MMS22L, HS2ST1, ZNF248, CEP290, BNIP3L, ZNF641, INCENP, SLC18B1, HP1BP3, LATS1, CRLF3, CKAP5, NOL9, ORC2, SAMTOR, KPNA5, FOXJ3, RHOT1, MYO6, TTF2, ICMT, ZNF708, ZNF397, ANKRD11, ERI1, RBBP6, IFT80, GLMN, PLEKHM2, PNISR, IKZF4, EYA3, KCTD9, PLK4, PHTF1, CCNT1, ZNF644, MAP3K7, PASK, ZDHHC17, ZWILCH, RASA2, SENP6, KANSL1, POLQ, WDR47, BAZ1B, RSRP1, PROSER3, TEP1, ZZZ3, SCAF8, PIAS2, ZNF100, ARID1B, KIF20B, IRAK4, SRSF10, E2F6, PIKFYVE, AGO3, PANK4, CASP8AP2, PPIL4, MED23, RSPH3, GEN1, CAPZA1, MKNK2, MIGA1, RBBP4, POLR2B, NEDD1, PUS7L, SUZ12, UBN2, MARCKSL1, ZNF107, ZNF384, BBS7, ZSCAN20, NUP188, RELCH, SPIN4, ICE1, TFDP1, ZNF736, DMTF1, WSB1, STXBP3, FAM13B, ZNF12, CLSPN, REST, NSD3, GPATCH8, NEMP1, SREK1, EXOSC10, SZRD1, COPB1, ADNP2, STK4, UGCG, SMCHD1, KMT2A, GALNS, PNRC2, PUM1, NIPBL, ANKRD13C, DFFB, PTP4A2, NUS1, MAST2, SLC37A3, RLF, KRR1, HACE1, DDX20, CCDC14, XPO7, DDX55, USP33
